Paper: PMC10701594
Gene lists read by software from the paper's tables and supplementary files (Rummagene). Names were converted to human gene symbols, whatever the organism studied; row order is not kept.

Column: BLOODA_ADV-2023-011169-mmc2.xlsx-Feuil1-Gene
Caption: Supplemental Data
Genes (45): NOTCH2 CREBBP CD79B CDKN2B BRAF ARID1A PTPN1 BCL2 EP300 BTK CDKN2A CXCR4 TNFRSF14 GNA13 ID3 CD36 MYC TNFAIP3 NFKBIE SOCS1 XPO1 PIM1 SPEN PLCG2 IRF4 MYD88 CARD11 CCND3 CD70 CIITA ITPKB FOXO1 STAT6 IGLL5 EZH2 PRDM1 NOTCH1 B2M CD58 BTG1 TP53 H1-4 CD79A TCF3 MEF2B

Column: BLOODA_ADV-2023-011169-mmc2.xlsx-Feuil1_2-Unnamed_3
Caption: Supplemental Data
Genes (41): PRDM1 CIITA STAT6 MYC CDKN2A MEF2B IGLL5 TP53 CD36 GNA13 TNFRSF14 CDKN2B FOXO1 NFKBIE MYD88 BCL2 CXCR4 CREBBP TCF3 ARID1A IRF4 PIM1 XPO1 PTPN1 EP300 SPEN TNFAIP3 CARD11 ITPKB EZH2 SOCS1 H1-4 CD58 BTG1 PLCG2 B2M NOTCH2 CD70 CCND3 ID3 NOTCH1
